Paper: PMC6074634
Gene lists read by software from the paper's tables and supplementary files (Rummagene). Names were converted to human gene symbols, whatever the organism studied; row order is not kept.

Column: bmjopen-2018-021805.nxml--Gene
Caption: will assess the pharmacogenetics of TAM metabolism by genotyping 32 variants in 15 enzymes (**table 1**)  Selected functional variants and inhibitor comedications in genes whose enzymes metabolise tamoxifenCYP2D6CYP3ACYP3A5CYP2C9CYP2C19CYP2B6CYP1A1SULT1A1SULT1E1UGT2B7UGT2B10ABCC2ABCG2ABCB1UGT2B15
Genes (15): SULT1E1 ABCB1 SULT1A1 CYP2C19 CYP2C9 CYP2B6 UGT2B7 UGT2B15 CYP1A1 UGT2B10 CYP2D6 CYP3A4 ABCC2 ABCG2 CYP3A5
